Paper: PMC8261504 (part 40 of 183)
Source: Rummagene, which extracts columns of genes from supplementary tables. Genes are given as human symbols even where the study used another organism, and not in the table's order.

Column: ADVS-8-2101458-s013.xlsx-S_Table_8_3_GSE21032-Unnamed_66
Caption: Supporting Table 8.3  Click here for additional data file
Genes (1355): A2M, AAGAB, AARS1, ABCA1, ABCA6, ABCB4, ABCD1, ABCD4, ACD, ACE2, ACLY, ACOT7, ACOT8, ACP3, ACSL1, ACSS2, ACTR2, ADA2, ADAM17, ADAM28, ADAMTS2, ADAP1, ADAR, ADGRE1, ADGRG1, ADGRG5, ADGRG6, ADIPOQ, ADM, ADORA3, ADRA2B, ADTRP, AEBP2, AGRN, AGTR1, AIF1, AIG1, AIMP2, AJUBA, AK4, AKAP12, AKAP8, AKR1C1, ALCAM, ALDH2, ALDH6A1, ALDOC, ALG12, ALMS1, ALS2CL, AMD1, ANAPC1, ANGEL1, ANGPTL2, ANKRD13B, ANKRD18A, ANKRD28, ANKRD9, ANXA1, ANXA3, ANXA9, AP2S1, APBB1, APBB1IP, APEX1, APOA4, APOA5, APOBEC3B, APOBEC3C, APOC1, APOC3, APOE, APOOL, AQP3, ARCN1, ARF4, ARG1, ARHGEF26, ARID5B, ARL1, ARL6IP1, ARL6IP5, ARMCX3, ARMCX5, ARMCX6, ARRB2, ARSB, ASAP1, ASCC2, ASF1A, ASNS, ASTN1, ATF1, ATG5, ATL3, ATP2A3, ATP2B1, ATP5F1E, ATP5PO, ATP6AP1, ATP6V1A, ATP6V1B2, ATP6V1C1, ATP6V1E1, ATP8B3, ATRAID, ATRNL1, AURKA, AXIN2, B4GALT5, BACH2, BBX, BCAR3, BCAT1, BCAT2, BCL2A1, BCL2L13, BCLAF1, BHMT2, BIRC2, BLK, BMAL1, BMP15, BMP2, BMP4, BNIP3, BNIP3L, BRCA1, BTG1, BTG2, BTG3, BUB1, BUB1B, C19orf12, C1QA, C1QC, C1QL1, C1S, C1orf210, C3orf80, C4BPB, C5, C8B, CACNA2D2, CACYBP, CADM1, CALB1, CALCRL, CALD1, CAMK1D, CAMK2D, CAMKK2, CAMSAP2, CAMTA2, CAND1, CANT1, CARD11, CARM1, CASD1, CASP3, CASP4, CAT, CBL, CBX1, CBX7, CCDC141, CCDC78, CCDC80, CCDC86, CCL20, CCL21, CCL26, CCL5, CCNA1, CCND2, CCND3, CCNE1, CCNH, CCNI, CCNT1, CCR2, CD1B, CD24, CD3G, CD4, CD44, CD55, CD79B, CD81, CD8A, CDC25A, CDC37L1, CDC45, CDC50B, CDC7, CDCA5, CDH1, CDH24, CDK1, CDK18, CDK6, CDKL3, CDKN1C, CDS1, CDV3, CELA3B, CELSR3, CENPK, CEP15, CEP55, CETN3, CFAP44, CFB, CFDP1, CFHR1, CFL1, CFP, CHAF1A, CHD2, CHD7, CHD8, CHDH, CHEK1, CHERP, CHML, CHN1, CHST15, CHUK, CITED2, CKAP5, CKMT2, CKS1B, CLDN19, CLDN7, CLDND1, CLEC6A, CLIC4, CLNS1A, CLSTN1, CLTB, CMPK2, CNOT1, CNOT8, CNTN1, COBLL1, COL11A1, COL15A1, COL16A1, COL1A2, COL2A1, COL4A1, COL4A2, COL5A3, COL6A3, COPB2, COPG2, COPS5, COQ7, CORO1A, COX5B, COX7A2L, CP, CPD, CPSF1, CPSF2, CRABP1, CRELD2, CREM, CSK, CSNK1A1, CSNK2A2, CSTF3, CTNNA1, CTNNB1, CTSA, CTSB, CTSS, CTSZ, CUX2, CXCL12, CXCL2, CXCL3, CXCL8, CYB5R2, CYCS, CYP2A13, CYP2C9, CYP3A4, CYP4F3, CYP4V2, CYP4X1, CYP51A1, CYTH1, CYTH2, CYTIP, DARS1, DBI, DCBLD2, DCLRE1A, DCTN1, DCTN3, DCX, DDIT4, DDOST, DDX21, DDX3Y, DEFB106A, DENND11, DENND1C, DENND4B, DGKG, DHCR24, DHCR7, DHFR, DHRS3, DHX58, DLG3, DLGAP1, DLGAP5, DMC1, DNAJA4, DNAJB2, DNAJB5, DNM3, DOCK11, DOK2, DOP1A, DRAM1, DRG2, DSC1, DSCC1, DTX1, DUSP1, DUSP4, DUSP6, E2F1, E2F2, E2F3, E2F4, EBI3, EBP, ECM1, EDA, EDN2, EFCAB14, EFCC1, EGF, EGR2, EGR3, EIF3B, EIF3F, EIF4G1, EIF4G2, EIF5A, ELOA, ELOVL4, EMC1, EML4, EMP1, EN2, ENDOU, ENO3, ENPP5, ENTREP3, EPAS1, EPB41L2, EPS8L1, ERCC5, ERCC6L, ERFE, ESR1, ESRP2, ETS2, ETV1, EVA1A, EXOG, EXT2, EYA2, EZH2, F5, FABP4, FABP5, FADS1, FAM107B, FAM114A1, FAM133B, FAM153A, FAM168B, FAM171A1, FAM174B, FAM3C, FAM53B, FAN1, FASN, FBLN1, FBN2, FBP1, FBXO17, FBXW11, FBXW7, FBXW8, FCGRT, FERMT2, FGF10, FGF23, FHOD3, FKBP11, FKBP1A, FLAD1, FLT3, FMO2, FOLH1, FOS, FOSB, FOXM1, FOXP1, FRAS1, FRMD8, FSCN1, FSTL3, FTO, FUT1, FUT3, FXYD3, FZD1, FZR1, G0S2, G3BP1, G6PC1, G6PC2, GABARAPL1, GABBR2, GAD1, GADD45B, GAK, GALNT11, GALNT15, GALNT5, GALNT6, GAPDH, GAPDHS, GAS6, GASK1B, GATA2, GATA3, GATA4, GATB, GCAT, GCH1, GDF15, GDI2, GET1, GFI1B, GFOD1, GFRA1, GFRA2, GGT7, GGTA1, GIT2, GJA1, GK, GLCCI1, GLCE, GLG1, GLS, GLT8D2, GLUL, GLYR1, GM2A, GMDS, GNA15, GNAI1, GNAS, GNB2, GNB5, GNG12, GNGT1, GNLY, GNPNAT1, GNPTAB, GNS, GON7, GOSR1, GP1BA, GP2, GPAT2, GPAT4, GPD1L, GPER1, GPR12, GPR160, GPR161, GPR20, GPR6, GPR83, GPRC5A, GPRC5C, GPS2, GRB10, GRB14, GREM1, GRHL1, GRIA1, GRIA3, GRIN2B, GRP, GRTP1, GSDMA, GSE1, GSTA4, GSTM5, GSTO1, GTF2E2, GTF2F2, GTF3A, GTSE1, GUCA2A, GUCY1A2, GUK1, H1-0, H1-10, H2AC6, H2AX, H2AZ1, H2BC11, H2BC12L, H2BC17, H2BC21, H2BC9, H3-3A, H4C1, H4C14, H4C5, HACD4, HAO1, HAPLN1, HAPLN3, HBP1, HDAC9, HIP1R, HIRA, HLA-B, HLA-DMB, HLA-DPA1, HLA-DPB1, HLA-DQA2, HLA-DQB1, HLA-F, HLX, HMGB2, HMGCS1, HMMR, HMOX1, HNRNPA2B1, HNRNPAB, HOXA5, HOXB2, HSD17B11, HSP90AB1, HSP90B1, HSPA2, HSPA4, HSPA8, HSPB1, HTATSF1, HTR3A, ICA1L, ICAM1, ICAM2, ID2, IDE, IDH1, IDH2, IDI1, IER2, IFI6, IFIT5, IFITM1, IFNA10, IFNA14, IFNA4, IFT20, IFT43, IGF2, IGFBP3, IGFBP4, IGFBP7, IL12A, IL18, IL18BP, IL18R1, IL20RB, IL21R, IL2RG, IL32, IL6, INHBB, INPP4B, INSM1, INSYN1, INTS1, IQCK, IRAK1, IRF4, ITGA3, ITGA6, ITGB3, ITGB4, ITIH1, ITPR2, ITPRIPL2, IVNS1ABP, JAG1, JUN, JUNB, KANK2, KANK3, KAT6B, KAZN, KCND1, KCNG4, KCNJ12, KCP, KCTD15, KDM4B, KHK, KIF12, KIF20B, KIF21B, KIF2A, KIF3B, KIF5B, KITLG, KLF11, KLF15, KLF4, KLF5, KLK5, KPNA1, KPNA2, KPNA3, KRAS, KRT17, KRT23, KRT6B, KRT8, KRT81, KRT86, KYNU, L3HYPDH, LAD1, LAMB1, LAPTM4A, LAT, LAX1, LBP, LCN2, LDLR, LEP, LGALS1, LGALS3, LHPP, LIG3, LIMA1, LIMCH1, LIMK2, LIPF, LIPH, LMAN1, LMAN2, LMO2, LNPEP, LPAR4, LPCAT1, LPL, LRCH4, LRR1, LRRC31, LRRC73, LSM5, LSS, LTA4H, LTB, LTBP1, LTBP2, LTN1, LY6D, LY6G5C, LY6K, LYAR, LYST, M6PR, MACIR, MAD2L1, MAFB, MAFF, MAFG, MAGED1, MAK, MAK16, MAL, MALL, MAP1LC3A, MAP1LC3B, MAP2K6, MAP3K10, MAP3K12, MAPK13, MAPK14, MAPK3, MAPKAPK2, MAPT, MARK3, MARVELD1, MASP1, MAST4, MATCAP2, MC5R, MCCC2, MCM10, MCM3, MCM6, MDFIC, MDM2, ME2, MEAK7, MED21, MEDAG, MEF2C, MEIS1, MERTK, MEST, MET, MGLL, MGP, MKI67, MME, MMP12, MMP15, MMP17, MNX1, MOB1A, MORC3, MORN2, MOSPD3, MPIG6B, MRAS, MRPL14, MRPL15, MRPL35, MRPL51, MRPS30, MSLN, MT1A, MT1E, MT1X, MTAP, MTMR14, MTOR, MTURN, MUC13, MVD, MYB, MYCBP, MYCBP2, MYF6, MYH7, MYH9, MYL10, MYO5A, MZF1, NAAA, NAE1, NAGLU, NAIP, NBEAL2, NCBP1, NCBP2, NCK2, NCOA3, NCOA6, NDRG1, NDST1, NDUFA2, NDUFA9, NDUFAB1, NDUFAF6, NDUFB7, NDUFS3, NDUFS6, NDUFS8, NECTIN1, NEDD4L, NEDD9, NEGR1, NEK6, NELL2, NFIL3, NFKB1, NFKB2, NGF, NGFR, NHERF1, NHERF4, NICOL1, NIPAL2, NKAIN1, NKAIN4, NLGN4Y, NME4, NNAT, NNMT, NOAZFP, NOB1, NOD1, NOD2, NODAL, NOL11, NOS3, NPEPPS, NPRL3, NR1H3, NR2F2, NR3C1, NR4A1, NREP, NRIP3, NRP2, NSF, NT5DC2, NUDT1, NUMB, NUP107, NUP153, NUP62, OAS3, OBSCN, ODR4, OGFR, OIP5, OLFM3, OR10A2, OR2B11, OR51E1, OR7C1, ORC1, ORM1, ORMDL1, ORMDL2, OSBPL2, OXTR, P2RX1, P2RX2, P2RX5, P2RX6, P4HA1, PA2G4, PACSIN1, PACSIN2, PADI3, PAFAH1B1, PAICS, PALMD, PAM16, PARD6A, PARD6B, PARP1, PBK, PBX1, PCBP2, PCCA, PCCB, PCDH20, PCK2, PCMT1, PCNA, PCYT2, PDCD10, PDE1B, PDE3A, PDE7B, PDGFD, PDGFRA, PDIA3, PDLIM7, PDS5B, PEBP1, PELI1, PER3, PEX3, PFDN4, PFKL, PFN1, PGK1, PGM1, PGR, PHC2, PHF20L1, PHLDA1, PHLDA2, PHPT1, PHYH, PIAS2, PIK3AP1, PIK3CA, PIK3CB, PIK3CG, PIK3R1, PIK3R2, PIK3R3, PIK3R6, PIP5K1B, PIPOX, PITPNA, PJA2, PKNOX1, PLAAT4, PLAT, PLAUR, PLCB2, PLCB3, PLCG1, PLCG2, PLG, PLIN2, PLIN3, PLK3, PLXDC2, PLXNA1, PMM1, POLK, POLR2C, POLR2K, POLR3D, POP5, POU2F1, POU3F4, POU6F1, PPHLN1, PPM1A, PPM1J, PPM1K, PPP1R7, PPP2R1A, PPP2R5C, PPP2R5D, PPP3R1, PRIM1, PRKACB, PRKAG1, PRKCA, PRKCB, PRKCE, PRKDC, PRODH, PRPF40A, PRRX1, PSEN2, PSMA1, PSMB1, PSMB3, PSMB5, PSMC1, PSMC3, PSMC6, PSMD10, PSMD2, PSMD3, PSMD5, PSMD6, PSMD7, PSMD9, PSMG4, PTGIR, PTGS2, PTMA, PTP4A3, PTPN1, PTPN11, PTPN2, PTPN3, PTPRE, PTPRT, PUS1, QNG1, QPRT, RAB2A, RABGGTA, RAD21, RAD51AP1, RAD52, RAD54B, RAD54L, RALGDS, RANBP1, RANBP2, RANBP3, RAP1B, RAP1GAP, RARRES2, RASGRP4, RASSF3, RBBP6, RBBP8, RBIS, RBM15, RBP4, RCL1, RDH5, RDX, REEP5, REG3A, RELA, RELL1, RETREG2, RFC2, RFC5, RFLNA, RFXAP, RGCC, RGS13, RGS19, RGS2, RGS4, RHCG, RHOB, RHOF, RHOQ, RIBC2, RIC1, RIN2, RIOK3, RIOX2, RLIG1, RMND5B, RNF13, RNF138, RNF169, RNF181, RPL12, RPL17, RPL18, RPL21, RPL28, RPL3, RPL30, RPL35, RPL37, RPL37A, RPL38, RPL5, RPS10, RPS6KA1, RPS6KA2, RPS6KA3, RRM1, RRM2B, RSL1D1, S100A10, S100A12, S100A13, S100A2, S100A5, S100A8, SAA1, SAFB, SAFB2, SARAF, SBK1, SCFD1, SCN4A, SCN5A, SCOC, SCRG1, SDC4, SELPLG, SEMA3C, SEMA5A, SEPHS1, SERBP1, SERPINB5, SERPINE2, SET, SEZ6L2, SFN, SFRP4, SFXN2, SGCG, SGK1, SGK2, SGO1, SGPP1, SH3BGRL, SH3BP5, SHC1, SHROOM3, SIGLEC15, SIK1, SIRPA, SIRPG, SIRT1, SKAP2, SKP2, SLC12A6, SLC13A2, SLC15A3, SLC17A8, SLC19A2, SLC20A1, SLC22A7, SLC24A3, SLC25A1, SLC25A31, SLC29A1, SLC2A3, SLC33A1, SLC35G1, SLC3A2, SLC44A3, SLC44A5, SLC47A1, SLC6A15, SLC6A7, SLC6A8, SLCO3A1, SLIT2, SLITRK3, SMAD4, SMAD7, SMARCA2, SMC1A, SMC2, SMO, SNAP25, SNED1, SNRNP40, SNRPB2, SNW1, SNX1, SOCS2, SOD3, SORBS2, SORCS3, SORL1, SOX2, SOX4, SP2, SPATA13, SPATS2L, SPCS2, SPCS3, SPDEF, SPHK1, SPIC, SPOP, SRC, SRSF1, SRSF10, SRSF6, SS18, SSBP2, SSR1, SSTR2, ST14, ST8SIA2, STAM, STAT1, STAT2, STAT3, STAT6, STC2, STEAP3, STOX2, STX12, STX1A, SUCLG1, SULF2, SULT2A1, SUZ12, SYAP1, SYCP1, TACC1, TACSTD2, TAF9, TAGLN3, TANC1, TBC1D9B, TBL1Y, TBPL1, TBXA2R, TBXAS1, TCEA1, TCF7L2, TCOF1, TCP1, TDG, TEK, TENM4, TERF1, TESC, TEX11, TEX12, TFDP2, TFE3, TFF3, TFRC, TGFB1, TGFB1I1, TGFBI, TGFBR1, TGM4, THBD, THBS1, THBS2, THEMIS, THSD4, THY1, TIGD2, TIMP2, TJP1, TJP3, TLE5, TM4SF4, TM7SF3, TMC6, TMEM229B, TMEM243, TMEM263, TNC, TNFAIP2, TNFAIP3, TNFRSF17, TNFRSF1A, TNFRSF1B, TNFRSF21, TNFSF10, TNFSF11, TNNI3, TNR, TNXB, TOMM70, TOP2A, TOR2A, TP53, TPX2, TRADD, TRAF1, TRAF6, TRAPPC14, TRIB1, TRIM14, TRIM68, TRPC5, TRPV2, TRPV6, TRUB1, TSC22D1, TSC22D2, TSC22D3, TSKU, TSPAN4, TSPAN7, TSPYL2, TTC27, TTC9, TUBA1A, TUBB6, TUBGCP6, TWF2, TWIST1, TXN, TYROBP, UBA1, UBA52, UBAP1, UBD, UBE2D1, UBE2D2, UBE2G2, UBE2L6, UBE2S, UBE4A, UBL4A, UBXN7, UCHL1, UCHL5, UCK1, UNC119B, UPK1A, UQCRH, USF2, USH1G, USP16, USP28, USP47, USP8, UTP11, UVRAG, VAT1, VAV3, VEGFA, VHL, VIM, VKORC1L1, VLDLR, VPREB1, VPS13B, VPS37A, VPS39, VPS54, VRK1, WASL, WDR33, WDR48, WIZ, WNT1, WNT10A, WNT11, WNT5B, XBP1, XCL1, XK, XPA, XRCC2, XRCC6, YAP1, YME1L1, YPEL2, YWHAB, YWHAE, YWHAG, YWHAH, YY1, ZFAND5, ZFHX3, ZFP36L1, ZFP41, ZMAT2, ZNF135, ZNF18, ZNF222, ZNF236, ZNF282, ZNF367, ZNF394, ZNF518A, ZNF578, ZNF593, ZNF610, ZNF622, ZNF664, ZNF667, ZNHIT3, ZRANB3, ZUP1

Column: ADVS-8-2101458-s013.xlsx-S_Table_8_3_GSE21032-Unnamed_67
Caption: Supporting Table 8.3  Click here for additional data file
Genes (1323): AAGAB, AASDHPPT, ABAT, ABCA8, ABCB7, ABCC10, ABCC5, ABHD2, ACACA, ACADS, ACAN, ACAP3, ACAT1, ACBD3, ACOT7, ACOX1, ACOX2, ACP1, ACSM3, ACTA1, ACTG2, ADAM9, ADAT1, ADCY3, ADGRF3, ADGRG1, ADIPOQ, ADORA3, ADSL, AGPS, AGRP, AGTR2, AHCTF1, AIF1L, AJAP1, AKAP19, AKR1C1, AKT2, AKT3, ALCAM, ALDH1A2, ALDH6A1, ALG13, ALG5, ALPG, ALX4, AMBRA1, AMD1, AMIGO2, AMOT, AMPD1, ANAPC13, ANG, ANK3, ANKRD27, ANKRD44, ANP32E, ANXA2R, ANXA5, AOC2, AP1G2, APBB2, APOA5, AQP3, AQP9, ARF4, ARFGEF2, ARGLU1, ARHGAP33, ARHGDIA, ARHGDIB, ARHGEF10, ARHGEF11, ARRDC3, ASB12, ASH1L, ASIC3, ASPH, ATF3, ATF5, ATG5, ATP13A3, ATP1B1, ATP5F1A, ATP5IF1, ATP5MC1, ATP5MC3, ATP5PO, ATP6V0A1, ATP6V0C, ATP6V1C1, AURKA, AVL9, AVP, B3GAT3, B4GALT1, BAD, BAG1, BARX1, BBC3, BCAT1, BCKDHA, BCL2, BCL2A1, BCL2L11, BICD1, BIRC3, BLOC1S6, BMI1, BMP2, BRCA1, BRD2, BRD3, BTG2, BTG3, BUB1, BUB1B, BYSL, C11orf52, C11orf87, C1QB, C1orf226, C2, C3AR1, C6, C9, CA10, CA2, CA4, CACNA1I, CACNA2D2, CACNB1, CAD, CALB2, CALM1, CALM2, CALR, CAMK1G, CAMK2G, CAMK2N1, CAMLG, CAND1, CAPNS1, CAPRIN2, CAPZB, CARHSP1, CARS1, CASP1, CASP2, CASP8AP2, CASP9, CBFA2T2, CBS, CCDC102A, CCDC87, CCL13, CCL4, CCL7, CCN4, CCNA2, CCNB2, CCND1, CCNE1, CCNJL, CCNT1, CCNT2, CCT2, CCT5, CD28, CD3D, CD44, CD47, CD48, CD63, CD68, CD74, CD79B, CD8B, CD9, CDC20, CDC25A, CDC42, CDC50B, CDC6, CDCA7, CDCA8, CDH11, CDK1, CDK4, CDK8, CDKN1C, CDKN2A, CDNF, CDT1, CDV3, CELF2, CENPA, CENPH, CENPN, CEP350, CEP68, CERS4, CFH, CHCHD2, CHIC2, CHKA, CHLSN, CHMP6, CHST15, CHST7, CHUK, CIDEC, CKLF, CLC, CLDN18, CLDN4, CLDN7, CLDN8, CLEC7A, CLIP2, CLSTN1, CMC4, CMPK2, CNBP, CNOT2, CNOT3, CNOT8, CNRIP1, CNTNAP3, COCH, COL18A1, COL1A1, COL1A2, COL3A1, COL4A4, COL5A1, COL5A2, COMMD8, COQ8A, CORO7, COX5A, COX7B, COX7C, CPAMD8, CPB1, CPB2, CPD, CPE, CPM, CPT1A, CR1, CREB3L4, CREM, CRYL1, CRYM, CSGALNACT1, CSNK2B, CSRNP1, CTNNA1, CTRB2, CTSF, CTSS, CTSW, CUL1, CUL7, CWH43, CXCL1, CXCL2, CXCL5, CYBA, CYP26B1, CYP27A1, CYP3A7, CYRIA, CYTH2, CYTH3, CYTL1, DAPK1, DAPP1, DCHS1, DCLK1, DCLRE1C, DCPS, DCTN1, DCTN6, DDAH1, DEDD, DEFB107A, DEGS1, DENR, DEPDC7, DEPP1, DHFR, DHODH, DHX30, DIPK1B, DIPK2A, DKK1, DLC1, DLG4, DLK1, DLX3, DMAC2L, DNAH1, DNAJA1, DNAJA4, DNAJB1, DNAJB14, DNAJB4, DNAJC2, DNASE1L3, DNTT, DOCK5, DOK6, DPYD, DRC4, DRC8, DROSHA, DSE, DST, DUSP11, DYNC1I1, DYRK2, E2F3, E2F4, EBF4, EBPL, ECE2, EDN1, EED, EEF1A1, EEF1G, EEF2, EFHD2, EFTUD2, EGR2, EIF2B1, EIF2B4, EIF4A1, EIF4E2, ELAVL1, ELAVL3, ELF1, ELK4, ELOVL2, EMID1, EMILIN1, ENG, ENPP2, EP300, EPCAM, EPHA1, EPRS1, EPSTI1, ERBB4, ERCC5, ERCC6, ERP44, ESCO2, ESD, ETNK1, ETNK2, ETS2, ETV1, EVI2B, EVL, EXD2, EZH2, EZR, F13B, F3, F5, FA2H, FABP4, FAM133B, FAM162A, FASN, FBLIM1, FBN1, FBXL5, FBXO2, FBXO27, FBXO33, FBXO6, FBXW4, FCER1G, FCGBP, FCN3, FDX1, FEN1, FGA, FGF14, FGF9, FKBP2, FKRP, FLRT3, FLT4, FMO2, FMO3, FMOD, FMR1NB, FOS, FOSB, FOXA1, FOXB1, FOXC2, FOXO4, FOXQ1, FRAT2, FRK, FYCO1, FYN, FZD2, G3BP2, G6PC1, GAA, GABARAPL1, GABRQ, GAD2, GADD45G, GADL1, GAL3ST1, GALNT3, GART, GAS2L3, GATA1, GBA2, GCDH, GDPD3, GFER, GFUS, GGH, GJA1, GLS, GLYATL2, GMDS, GMFG, GMNN, GMPR, GNA13, GNAI1, GNAI2, GNAO1, GNAQ, GNB1, GNB3, GNE, GNG2, GNGT2, GNLY, GOLGB1, GOT1, GPBAR1, GPCPD1, GPD1, GPM6B, GPR22, GPX7, GSK3B, GTF2H2, GTSE1, GUCY1B1, GYS1, GZMH, H2BC12, H2BC21, H3C1, H4C13, H4C4, HADH, HADHA, HAT1, HBZ, HCCS, HCLS1, HDAC1, HDAC11, HDAC5, HEMGN, HERPUD1, HES6, HEXIM1, HHEX, HINT1, HK3, HLA-B, HLA-C, HLA-DMA, HLA-DPB1, HLA-DQB1, HLX, HMG20A, HMGA2, HMGCR, HMGN2, HMOX1, HNF1B, HNRNPA0, HNRNPC, HOOK1, HOXB3, HOXC5, HOXD8, HP, HPCAL1, HPN, HSBP1, HSD11B1, HSP90AA1, HTATIP2, HTR3A, HTR7, HYCC1, ICA1, IDH3B, IER2, IFI16, IFITM1, IFNA14, IFNA16, IFNA2, IFNA5, IFT80, IGBP1, IGF1R, IGF2, IGF2BP2, IGF2BP3, IGFBP3, IGFBP5, IK, IKBKB, IL13RA1, IL18BP, IL18RAP, IL23A, IL2RB, IL33R, IL4R, IL6, IL6ST, IL9R, INHBE, INPP5A, INTS13, INTS8, IP6K1, IP6K2, IPO5, IQGAP3, IRF2, IRF2BPL, ISG20, ITGA3, ITGA5, ITGA6, ITGAM, ITGAV, ITGB4, ITGBL1, ITIH1, ITM2A, ITM2B, ITPR1, ITPR2, ITPR3, JPT1, KAT7, KAZN, KCNJ14, KCNJ15, KCNN4, KCTD12, KDF1, KDM1A, KDM4B, KDM5C, KDM5D, KDM6A, KHK, KHNYN, KIF15, KIF18A, KIF3B, KIF3C, KIF5C, KIFC2, KITLG, KLF7, KLRC1, KLRG1, KNG1, KNL1, KNSTRN, KPNB1, KRT15, KRT4, KRT7, KRT78, L3MBTL4, LAMB1, LAMB2, LAMB3, LARP6, LARS1, LDHA, LDHB, LDHC, LEFTY1, LEPR, LGALS3BP, LHX1, LILRB1, LIPE, LIPI, LITAF, LLGL2, LMNA, LMOD2, LNPEP, LPL, LPXN, LRAT, LRATD1, LRR1, LRRC20, LRRC59, LRRD1, LSM6, LSMEM1, LSP1, LTB, LTBP1, LTBR, LTF, LTK, LUC7L, LURAP1L, LY75, LYN, MACF1, MACIR, MAD1L1, MAD2L1, MAGEA6, MAGOH, MAGOHB, MAML3, MANEA, MAP2K4, MAP2K7, MAP3K2, MAP3K7, MAP4, MAP4K5, MAP7, MAPK1, MAPK13, MAPK7, MAPK8, MAX, MBD5, MBOAT7, MBP, MCCC1, MCL1, MCM2, MCM3, MCOLN2, MCPH1, MDFI, MDH2, MDM2, MDN1, MED1, MED24, MEOX1, METTL16, MFAP2, MGLL, MGST1, MICAL2, MINDY1, MINPP1, MLLT1, MLLT3, MLLT6, MLNR, MLXIP, MNDA, MPEG1, MPG, MPHOSPH9, MPP1, MPP2, MPV17, MRC1, MRPL22, MRPL4, MRPL44, MRPL58, MRPS12, MRPS6, MS4A6A, MS4A8, MSH2, MSH6, MSL1, MSR1, MT1E, MT2A, MTCH1, MTHFD1, MTHFD2, MTMR2, MTMR6, MTNR1A, MTTP, MUC16, MXI1, MYB, MYC, MYCL, MYCN, MYD88, MYG1, MYH8, MYO1B, MYO1E, MYO1F, NBPF1, NCAN, NDE1, NDRG1, NDUFA10, NDUFA9, NDUFS8, NDUFV1, NDUFV3, NECAB2, NECAP1, NECTIN2, NEFH, NEK2, NEK3, NEMP1, NEU1, NFASC, NFATC2, NFKB1, NFKBIA, NFX1, NFYB, NGF, NHERF4, NHLRC4, NHSL3, NIBAN1, NINJ1, NIPSNAP1, NIT2, NLK, NLRX1, NME7, NOTCH4, NOX4, NPAS3, NPAS4, NPEPL1, NPIPB3, NPRL2, NPTX2, NQO1, NRAS, NRDE2, NRF1, NRL, NT5E, NUB1, NUDCD2, NUDT21, NUP160, OIP5, OMD, OR10A5, OR10V1, OR2D3, OSTM1, OTC, OTULINL, OTX2, P2RY12, P3H4, PA2G4, PABPN1, PACS2, PACSIN2, PAK1, PAK2, PANK3, PANK4, PANX1, PAPOLA, PAPOLG, PAQR5, PARD6A, PARP1, PATJ, PBDC1, PBX1, PCCB, PCDHA9, PCDHB16, PCDHB5, PCK2, PCNA, PCNX1, PCSK7, PDE3B, PDE5A, PDE8A, PDGFA, PDGFD, PDGFRL, PDLIM7, PDP1, PDXK, PDZRN3, PEA15, PECAM1, PEG10, PER3, PEX6, PFAS, PFDN1, PFKL, PFN2, PGAM1, PGK1, PHEX, PHF1, PHLDA1, PI4K2A, PI4KB, PIAS1, PIAS3, PICK1, PIEZO2, PIGF, PIK3CA, PIK3CD, PIK3CG, PIK3IP1, PIK3R1, PIK3R3, PIM2, PIP4K2C, PITX1, PITX2, PITX3, PKIA, PLA2G2F, PLA2G4A, PLA2G6, PLAAT3, PLAUR, PLCB3, PLCE1, PLCG1, PLCL2, PLEKHA5, PLIN2, PLK2, PLXNA2, PLXNC1, PLXND1, PMAIP1, PMM2, PNKD, PNP, PNRC1, POC1A, PODXL, POLD2, POLD3, POLG2, POLQ, POLR2A, POLR2D, POLR2K, POLR2L, PON2, PON3, PPBP, PPIA, PPID, PPIF, PPM1L, PPP1R2C, PPP2R1B, PPP2R5E, PPP3CB, PPP3R1, PRAMEF17, PRDM1, PRDX6, PRICKLE1, PRIM2, PRKACA, PRKACB, PRKACG, PRKAR1A, PRKCA, PRKCB, PRKCD, PRKCQ, PRKX, PRMT1, PRMT2IP, PRMT7, PROC, PRPF31, PRTN3, PSG3, PSMA2, PSMB4, PSMB6, PSMC2, PSMC4, PSMD1, PSMD11, PSMD3, PSMD4, PSMD7, PSMD8, PTCD1, PTGES, PTGR1, PTGS2, PTHLH, PTK2, PTMA, PTP4A1, PTPN18, PTPN2, PTPN21, PTPRC, PTPRE, PTPRJ, PUM1, QDPR, QPCT, R3HDM4, RAB11FIP1, RAB13, RAB30, RAB4A, RAB5A, RABGAP1L, RAC2, RAD52, RAF1, RALBP1, RAP1A, RAP1GDS1, RAPH1, RARB, RARRES1, RASGRP1, RASL11A, RASSF2, RBL1, RBM25, RBM47, RBPMS, RCAN1, RCOR1, RDH16, REL, REPS2, RFC4, RGS1, RGS10, RGS13, RHAG, RHOB, RHOF, RHOG, RHOQ, RICTOR, RIN2, RINL, RMI2, RNASE7, RNF115, RNF125, RNF126, RNF144B, RNF150, RNF38, RNF44, RO60, ROBO1, ROCK2, RPAP1, RPIA, RPL13, RPL15, RPL22, RPL27A, RPL29, RPL3, RPL39, RPL6, RPRM, RPS6KA1, RPS6KA2, RPS6KA3, RPSA, RRAGD, RREB1, RRM2, RRP8, RRS1, RSKR, RTP4, RTRAF, S100A11, S100A13, S100A4, S100A6, S100P, S1PR2, SAMD5, SAP30, SAP30BP, SBK1, SCG2, SCRN1, SDC1, SDC2, SDCCAG8, SDF2, SEC22B, SEC23A, SEMA4F, SEMA7A, SERPINE1, SERPINE2, SESN2, SFN, SFRP1, SFT2D2, SGF29, SGK1, SH3BGRL2, SH3BP4, SHC2, SHC3, SHMT2, SHOC2, SIDT1, SIGIRR, SIRPA, SIRT1, SIRT2, SIRT5, SIX1, SLA, SLC12A2, SLC15A2, SLC16A1, SLC20A1, SLC25A13, SLC27A2, SLC27A3, SLC27A6, SLC30A5, SLC30A7, SLC38A2, SLC39A8, SLC3A2, SLC47A1, SLC5A1, SLC5A5, SLC6A9, SLCO2B1, SLIT3, SLPI, SMARCA4, SMARCB1, SMARCD3, SMC3, SMC4, SMPDL3B, SMURF2, SNAPC1, SND1, SNRPC, SNRPF, SOAT1, SOCS3, SOSTDC1, SOX13, SOX3, SOX4, SP3, SPAG16, SPAG8, SPATA13, SPDEF, SPDL1, SPHK1, SPHK2, SPOP, SPP1, SPRY4, SPTA1, SPTSSB, SQOR, SRP9, SRPK2, SRSF4, SRSF7, SS18, SSNA1, SSPN, SSR1, ST6GALNAC2, ST6GALNAC5, STAM2, STAT3, STAT5A, STEAP3, STK11, STK32B, STMN3, STMN4, STX17, SULT1A1, SUN1, SUPV3L1, SVIL, SYCP1, SYK, SYNGR1, SYNPO, SYT1, SYT13, TAGLN2, TAP1, TAP2, TARP, TBL2, TBL3, TCF4, TCF7, TCIRG1, TESK1, TFAP2C, TFCP2, TFEC, TFF2, TFPI2, TGFBR2, TGIF2, THBS1, THBS4, THY1, TIAM1, TIAM2, TIFAB, TIMM10, TIMM8A, TIMP3, TIPE1, TJP3, TK1, TLCD3B, TLE1, TLN2, TLR8, TLR9, TM4SF1, TMEM17, TMEM253, TMEM255A, TMEM263, TMEM267, TMEM50B, TMEM64, TMEM68, TMX4, TNC, TNFAIP1, TNFAIP2, TNFAIP3, TNFRSF14, TNFSF10, TOP1, TOP2A, TOP2B, TOP3A, TOP3B, TOPBP1, TP53, TPD52, TPI1, TPK1, TPM3, TPMT, TRABD, TRADD, TRAF6, TRAFD1, TRAIP, TRANK1, TRAPPC1, TRAPPC5, TREX1, TRIL, TRIM21, TRIM28, TRIM37, TRIM38, TRIO, TRPV2, TSPAN13, TSPAN5, TSPAN6, TST, TTC28, TTC38, TTF2, TUBA1A, TUBA3E, TUBA4A, TUBB2A, TUBD1, TUBG2, TXNDC12, TXNRD1, TYK2, UBA3, UBAC1, UBD, UBE2E1, UBE2I, UBE2L3, UBE2L6, UBE2S, UBE2T, UBP1, UFM1, UGDH, UGT1A6, UGT1A9, UGT2B10, UGT2B15, UMPS, UNC5B, UQCR10, USP22, USP37, USP46, VAMP8, VDR, VEGFC, VIM, VPREB3, VPS13A, VPS36, VPS54, VWA5A, VWF, WASF1, WASL, WBP2, WDFY1, WDFY3, WDHD1, WDR43, WDR76, WNK1, WNT2, WNT5B, WWP1, XAF1, XBP1, XDH, XK, XRN2, XXYLT1, YEATS4, YES1, YIPF6, YWHAH, ZAP70, ZBTB7A, ZC3H12A, ZDHHC18, ZDHHC20, ZFHX4, ZFP36, ZFP57, ZFP62, ZFX, ZFYVE27, ZHX1, ZIC2, ZMPSTE24, ZNF101, ZNF177, ZNF367, ZNF423, ZNF532, ZNF600, ZNF608, ZNF639, ZNF804A, ZNF823, ZNRF1, ZSCAN18

Column: ADVS-8-2101458-s013.xlsx-S_Table_8_3_GSE21032-Unnamed_68
Caption: Supporting Table 8.3  Click here for additional data file
Genes (1324): AATF, ABAT, ABCB1, ABCC1, ABCG5, ABHD5, ACAA2, ACHE, ACKR1, ACKR3, ACO2, ACP2, ACP5, ACSBG1, ACSM3, ACTB, ACTG1, ACTN2, ADCY10, ADD3, ADGRF1, ADGRG1, ADH1C, AEBP1, AFAP1, AFF2, AGT, AHCY, AHNAK, AK1, AK4, AKR1B1, AKR7A3, AKT1, ALCAM, ALDH1A2, ALDH1A3, ALDH2, ALG9, ALOX5, AMIGO2, AMOTL2, ANGPTL4, ANKH, ANKLE2, ANKRD1, ANXA3, ANXA8L1, AP1M2, AP1S2, AP3M1, AP3S2, APC, APH1A, APLNR, APLP1, APOBEC3A, APOBEC3B, APOE, APP, AQP3, AQP6, AQP9, ARAF, ARF4, ARHGAP17, ARHGAP19, ARHGAP22, ARHGEF17, ARHGEF3, ARHGEF5, ARHGEF6, ARL16, ARL4C, ARPC4, ARPC5, ARPC5L, ARRB1, ARRB2, ARSK, AS3MT, ASB17, ASB5, ASIC1, ASXL1, ATF1, ATOSA, ATOX1, ATP1B1, ATP2A2, ATP2B4, ATP5MC2, ATP5PF, ATP6V0B, ATP6V0E2, ATP6V1G2, ATRN, ATXN10, ATXN7L3, AURKA, AVPR2, B3GALNT1, B3GNT6, BACE1, BAG1, BAZ1A, BCAP29, BCL2, BCLAF3, BDH1, BHLHE40, BID, BIK, BIRC3, BIRC5, BIRC7, BLVRA, BMP1, BMP5, BMP8A, BMPR2, BPNT2, BPTF, BRD3OS, BRD7, BSDC1, BTAF1, BUB1, BYSL, C11orf24, C17orf100, C1QB, C1orf21, C3, C4BPA, C5orf34, C5orf46, C6orf141, CA12, CA9, CACNA1H, CACNA1I, CACNG4, CACTIN, CALCA, CALHM6, CALML5, CAMK2B, CAMK2D, CAMK2G, CAND2, CAP1, CAPN6, CAPN9, CASP7, CAV1, CAVIN1, CBX2, CBX5, CCDC127, CCDC28B, CCDC50, CCDC54, CCDC68, CCL20, CCL3, CCL4, CCL5, CCL7, CCL8, CCN1, CCNA2, CCNB1, CCND1, CCNE2, CCNG2, CCNH, CCNT2, CCT3, CCT8, CD1D, CD244, CD3E, CD3G, CD46, CD58, CD7, CD74, CD83, CD9, CD99, CDC23, CDC25B, CDC26, CDC27, CDC37, CDC42EP1, CDC42SE1, CDC42SE2, CDC45, CDC7, CDCA3, CDCA5, CDCA7L, CDH11, CDH16, CDH3, CDHR5, CDK2, CDK4, CDK5R1, CDKN1B, CDON, CDSN, CEBPA, CELF2, CENPA, CENPB, CENPK, CEP152, CEP55, CEP76, CFLAR, CFTR, CHCHD5, CHD4, CHD7, CHEK1, CHKA, CHMP4A, CHMP5, CHST11, CKS1B, CKS2, CLDN1, CLDN18, CLDN23, CLEC1A, CLEC9A, CLN5, CLU, CNOT7, CNR1, COA3, COL11A1, COL18A1, COL1A1, COL4A1, COL4A5, COLGALT1, COMMD1, COPS3, CORT, COX10, COX17, COX6A2, COX7B, COX8A, CPN2, CPNE2, CPPED1, CPT1C, CR1, CRABP1, CRABP2, CRACR2A, CRAT, CREM, CSF1, CSF2RB, CSF3, CSGALNACT2, CSN1S1, CSNK1E, CSPG5, CSRNP3, CSTA, CSTF2T, CTNNA1, CTNND1, CTSV, CTSZ, CUL4B, CX3CL1, CX3CR1, CXCL1, CXCL11, CXCL2, CXCL3, CXCL5, CXCL6, CXCR4, CYBB, CYFIP2, CYP2F1, CYTH3, DAAM1, DAB2, DACH2, DAD1, DAPK1, DAPK2, DBI, DBNL, DBP, DCAF7, DCC, DCK, DDAH1, DDR1, DDX18, DDX27, DDX52, DEFB108B, DENND1B, DENND2B, DEPDC7, DEPP1, DERL2, DHFR, DHRS1, DHRS3, DHX38, DLAT, DLGAP5, DNAJB1, DNAJB6, DNAJB9, DNAJC12, DNAJC6, DNAL4, DNM1L, DOCK5, DOK6, DPP6, DPPA4, DPYS, DRAM1, DRAP1, DSG2, DTX1, DUSP5, DUSP6, DUT, DYNC2I2, DYNLL1, E2F2, E2F3, E2F5, EBNA1BP2, ECM1, EGF, EHD4, EI24, EID1, EIF2B5, EIF5A2, ELANE, ELAVL1, ELAVL3, ELL2, ELOVL5, ELP5, EMP2, ENAH, ENDOG, ENPP1, ENPP5, EPS8L1, EPX, ERGIC3, ERI2, ERLIN1, ERO1B, ERRFI1, ESPL1, ETS2, EVA1C, EVL, EXO1, F2RL1, FAAH, FABP4, FADS1, FAHD2A, FAM107A, FAM174B, FAM174C, FAM178B, FAM20A, FAM241A, FAM3A, FAM3C, FANCD2, FBN1, FBXL16, FBXO11, FBXO4, FBXW5, FCER1G, FERMT1, FES, FGD3, FGF20, FGF8, FGR, FHIT, FHL1, FIRRM, FLAD1, FLNB, FMNL2, FNDC3B, FOXA2, FOXD3, FOXF1, FOXO1, FOXP2, FPGT, FRAT1, FRMD5, FXN, FZD3, FZD8, G0S2, G6PC1, GABBR1, GADD45B, GALNT3, GALNTL5, GBE1, GBP7, GCC2, GCH1, GDF15, GDI1, GDI2, GDNF, GDPD2, GFI1B, GIGYF1, GIMAP4, GINS1, GJA1, GJA3, GLRX2, GLYATL1, GMDS, GMFB, GMPPB, GMPR, GNAI2, GNAI3, GNAZ, GNB1, GNG2, GNG3, GNS, GOLGA8A, GOLM1, GOT1, GOT2, GPI, GPM6A, GPR18, GPRASP3, GRAP2, GREB1, GREB1L, GREM1, GSTA3, GTF2I, GUK1, H1-0, H2AC11, H2AC12, H2AC6, H2BC17, H3C1, H3C10, H3C4, H4C14, H4C3, H4C6, HADHB, HARS1, HAUS1, HAUS3, HBEGF, HCCS, HDAC11, HDAC3, HDAC6, HDAC7, HDC, HGFAC, HIGD1A, HINT1, HIPK3, HLA-DMA, HLA-DPA1, HLA-DQA1, HLA-DQB1, HLA-DRB1, HLA-E, HLA-G, HMBS, HMGB1, HMGCL, HMGCS2, HMGN1, HMOX1, HNRNPA3, HNRNPD, HNRNPU, HOXA6, HOXB7, HOXB9, HOXD11, HPGD, HPX, HS6ST2, HSBP1, HSP90AA1, HSP90AB1, HSP90B1, HSPA13, HSPA2, HSPA4, HSPA5, HSPB1, HSPB3, HTR1A, HTR1F, HYAL1, ICA1L, ICAM1, ICOSLG, ID2, IDH1, IDH3B, IDS, IER5L, IFI27L1, IFIT3, IFITM1, IFNA16, IFNA17, IFNAR2, IFRD1, IFT20, IGBP1, IGF1R, IGF2BP3, IGFBP4, IGFBP6, IKBKG, IL15RA, IL17RB, IL18R1, IL1RN, IL32, IL36A, IL3RA, IL6ST, INSR, IPPK, IRF1, IRF6, IRF7, IRGM, IRS2, IRX1, ITGA2B, ITGAE, ITGAL, ITGB1BP1, ITGB3BP, JAKMIP2, JARID2, JMJD7-PLA2G4B, JRK, KANK2, KCNB1, KCNJ15, KCNJ6, KCNK3, KDELR2, KHDC4, KIAA1217, KIF23, KIF4A, KIF5A, KLF13, KLF2, KLHL9, KLK6, KLRK1, KPNA2, KRT13, KRT17, KRT27, KRT71, KRT73, KYNU, L3MBTL3, LAMB3, LANCL2, LATS2, LCN2, LDAH, LDHA, LDHB, LDLR, LDLRAD4, LECT2, LENG1, LGALS1, LGALS2, LGALS3, LGALSL, LLGL2, LMNA, LPAR6, LPCAT3, LPIN3, LRG1, LRP4, LRRC17, LSP1, LSR, LUZP4, LXN, LY6D, LY6E, LY75, LYPD2, LYPD3, LYPLA1, LYRM1, MAG, MAGEA4, MAGEF1, MALT1, MAN2A2, MAOA, MAP1B, MAP2K1, MAP2K5, MAP2K6, MAP3K6, MAP3K7, MAPK13, MAPK3, MAPK8, MAPKAP1, MARCKSL1, MAX, MB, MBD2, MC2R, MCF2, MCL1, MCM4, MCM5, MCM7, MCTP1, MDM2, ME1, MECOM, MED21, MEF2D, MERTK, MET, METTL25B, MEX3B, MGARP, MGLL, MGMT, MGST1, MIP, MIS18BP1, MLPH, MME, MMP13, MMP28, MNAT1, MOB3B, MOB3C, MOS, MPIG6B, MPL, MPPE1, MPPED1, MR1, MRE11, MRPL45, MRPS12, MSC, MSH6, MSMB, MSMO1, MT1H, MT1M, MT1X, MT2A, MT4, MTA1, MTA3, MTCL1, MTDH, MTERF1, MTHFD1, MTHFD2L, MTM1, MTMR4, MTNR1A, MXRA5, MYB, MYC, MYH11, MYH14, MYL5, MYLIP, MYO1D, MYO5C, MYO9B, N4BP2L2, NAB2, NADK2, NAXD, NCAN, NCOA3, NCOA6, NCOA7, NCS1, NDUFAB1, NDUFB3, NDUFS1, NDUFS4, NDUFV2, NEDD4, NEDD4L, NEK2, NEU1, NFATC1, NFKB2, NFKBIZ, NGF, NHERF1, NINJ1, NKX2-2, NOL3, NOLC1, NOP14, NOVA1, NPAS2, NPC1, NPTX2, NPY1R, NR4A2, NRAS, NT5C2, NT5DC2, NTRK3, NUMBL, NUP155, NUP88, NXT2, NYX, OASL, OAT, OAZ2, OAZ3, OCEL1, ODC1, OGA, OGN, OLFML3, OPRD1, OR10P1, OR2AG1, OR2C1, OR5M9, ORC1, ORC6, ORM2, OSBP2, OTP, OTUD4, OVOL2, P3H2, P4HB, PA2G4, PABPC1, PABPC4, PAFAH2, PAK2, PANX2, PAPSS2, PAQR5, PCDH9, PCK2, PCLAF, PCM1, PCNA, PCOLCE2, PDC, PDCD6IP, PDE3B, PDE4B, PDE5A, PDE8A, PDGFB, PDGFC, PDGFRA, PDK3, PDLIM5, PDPN, PDXK, PDZD2, PEA15, PELI2, PEMT, PES1, PEX2, PEX5, PFKL, PFKP, PGA4, PGS1, PHB1, PHF1, PHKG2, PHLDA2, PHTF2, PIGA, PIGT, PIK3CA, PIK3CB, PIK3CD, PIK3R1, PIK3R2, PILRA, PIM1, PLA2G4D, PLA2G4E, PLAAT3, PLAGL2, PLCB3, PLCB4, PLCG1, PLCG2, PLCL1, PLEKHA5, PLG, PLIN2, PLK1, PLK2, PLOD3, PLPP1, PM20D2, PML, PMVK, PNCK, PNLIP, PNLIPRP2, PNO1, PNRC2, PODXL, POGLUT1, POLD2, POLD4, POLR1B, POLR1D, POLR1E, POLR2A, POLR2B, POLR2D, POLR2E, POLR2G, PON3, POPDC1, POSTN, POU2F2, PPARA, PPFIA4, PPIA, PPIF, PPM1E, PPP1CC, PPP1R12A, PPP1R15A, PPP1R1B, PPP2CA, PPP2R1B, PPP3CA, PPP3R1, PRAG1, PRDM6, PRDX4, PRIM2, PRKACA, PRKACB, PRKAG1, PRKAR1A, PRKAR2A, PRKCA, PRKCD, PRKCE, PRKG1, PRLR, PROS1, PRPH, PRPSAP1, PRRC1, PRRC2C, PRRT1, PRSS3, PSENEN, PSG3, PSMA3, PSMB5, PSMB7, PSMC3, PSMC5, PSMD12, PSMD2, PSMD4, PSMD5, PSMD8, PSMD9, PSME3, PSMF1, PSRC1, PTDSS1, PTEN, PTGER3, PTGIS, PTGR1, PTK7, PTPN1, PTPRCAP, PTTG1IP, PTTG2, PURA, PXDN, PXMP4, PXN, PYGB, QKI, RAB1A, RAB27B, RAB28, RAB31, RAB34, RAB5B, RABAC1, RABGGTA, RAC1, RACGAP1, RAD23A, RAD51, RAD51D, RAI2, RALBP1, RAMP2, RAMP3, RAPGEF3, RARS1, RASGRP2, RASL11B, RASSF9, RBBP4, RBBP8, RBBP9, RBMX, RBPMS, RCAN1, RCAN2, RCE1, RCL1, RCN2, RCN3, RECQL5, REL, RESP18, RET, RFC4, RFTN1, RFXAP, RGL4, RGS1, RGS2, RGS5, RHOB, RHOD, RHOT2, RIGI, RIT1, RLIM, RMND1, RNF113A, RNF145, RNF149, RNF151, RNF168, RNF213, RNF32, RNH1, ROBO1, ROPN1L, RPL22, RPL23A, RPL24, RPL26L1, RPL27A, RPL28, RPL31, RPL36A, RPL3L, RPL41, RPL7, RPL8, RPLP0, RPP25L, RPP40, RPS27A, RPS6KA2, RPS6KA3, RPS6KA5, RPS7, RRAGD, RRN3, RSL1D1, RSRC1, RTF2, RTKN, RUNX3, RUVBL2, RXRA, RXRG, S100A10, S100A11, S100A8, S100P, S1PR3, SACK1D, SAE1, SAMD9, SAMD9L, SAMHD1, SAMSN1, SAP18, SASH1, SAT1, SCAF11, SCAMP2, SCN11A, SDC1, SDHB, SEC23IP, SEC24A, SEL1L, SELPLG, SEMA6D, SERF2, SERPINA1, SERPINB1, SERPINE2, SEZ6L2, SF3A3, SGIP1, SGTA, SH2B2, SH3BP2, SHC1, SHC2, SHMT1, SHMT2, SIAH1, SIDT2, SIKE1, SIRT5, SIX5, SKIL, SKP2, SLAMF7, SLC14A1, SLC16A1, SLC16A6, SLC19A2, SLC1A5, SLC20A1, SLC22A5, SLC24A3, SLC25A13, SLC25A20, SLC25A4, SLC26A4, SLC30A1, SLC35D3, SLC36A2, SLC37A4, SLC3A2, SLC47A2, SLC4A4, SLC5A1, SLC66A2, SLC6A11, SLC6A6, SLCO4A1, SLIRP, SLX1B, SMAD6, SMARCA1, SMARCA4, SMG1, SMURF2, SMYD2, SNAI2, SNAPC2, SNRPA1, SNRPE, SNU13, SNW1, SNX24, SOCS3, SORBS2, SOX11, SOX17, SOX9, SP1, SPACA7, SPATA18, SPATC1, SPC25, SPON1, SPTAN1, SPTBN1, SPTLC2, SQLE, SRCAP, SRM, SS18L1, SSRP1, SSX2IP, ST7, STAB2, STAG3, STAP1, STAT4, STAT5A, STAT5B, STC1, STC2, STK38L, STK39, STMN1, STMN2, SULT1B1, SULT4A1, SUMO3, SUN1, SV2A, SWAP70, SYTL2, TAAR6, TAGLN, TAL1, TAP1, TBC1D9, TBX15, TBX3, TCEA1, TCF7, TCF7L1, TCFL5, TCIM, TCTN3, TDP1, TEKTIP1, TENT5C, TERT, TESK1, TFAP2B, TFDP1, TFF3, TFR2, TFRC, TGFB3, TGFBR3, TGM2, THBS1, THOC7, THRB, THTPA, TIAL1, TIMM17A, TIMM8A, TIPARP, TK1, TLE1, TLE2, TLL2, TLR3, TMA16, TMEM125, TMEM184A, TMEM43, TMEM45B, TMEM59, TMPO, TNF, TNFRSF10B, TNFRSF11A, TNFRSF12A, TNFSF10, TNFSF4, TNPO3, TOMM7, TOP1, TOP2A, TOR1B, TOX2, TP53, TP53INP1, TPBG, TPI1, TPM3, TPR, TPRA1, TRADD, TRAF6, TRAK2, TRAM1, TRAM2, TRIM10, TRIM24, TRIM38, TRIM59, TRIO, TRIP13, TRIP6, TRMT61A, TRNP1, TSC1, TSHZ1, TSPAN32, TSPOAP1, TTC22, TTC23, TTC7B, TTC9, TTF2, TTK, TTLL12, TUBA1A, TUBB, TUBB2A, TXNDC16, TYMS, TYRP1, UAP1, UBA52, UBAP2, UBE2D4, UBE2R2, UBL3, UCK2, UGCG, UGDH, UGT2B7, UQCRB, UQCRQ, UROS, USP15, USP34, USP36, USP48, UTRN, VAMP1, VAMP3, VAMP8, VARS1, VAV3, VCAM1, VCAN, VCP, VEGFB, VEGFD, VIL1, VPS8, VWA8, WARS1, WDR74, WDR76, WNK4, WNT2, WNT3, XPC, XYLB, YARS1, YWHAG, ZAP70, ZBED5, ZC2HC1A, ZC3H12D, ZCCHC18, ZFP36L1, ZFP36L2, ZFP64, ZFPM1, ZKSCAN1, ZNF140, ZNF3, ZNF320, ZNF45, ZNF460, ZNF532, ZNF593, ZNF615, ZPR1, ZSCAN29
